Gene lists read by software from the paper's tables and supplementary files (Rummagene). Names were converted to human gene symbols, whatever the organism studied; row order is not kept.

Genes (6): DMD, GRIA3, MAGEC3, NLGN4X, SHROOM2, TBL1X
Column: Data_Sheet_1.docx-0-Gene
Caption: quality control steps and association testing of the data is shown in Supplementary Figure **S1**  Click here for additional data file

Genes (40): AGMO, ASAP1, C2CD2, CCL17, CD53, CNOT6L, CTAGE1, CYP2C8, DCUN1D5, DSCAM, DYNC2H1, DYNLRB2, E2F7, EBF1, ERP44, FOXP1, HAUS6, IL12B, IL2RB, JAG1, KCND2, LRRC3B, MAFB, MFN2, NAA60, PCDH10, PCDH15, PDE11A, PENK, PLD5, RGS12, RNF187, SMOC1, SOX11, TMEFF2, VWA8, WNT5A, WT1, ZFPM2, ZNF630
Column: Data_Sheet_2.xlsx-combX_candidate_gene_assoc-Gene
Caption: were also separately analyzed here, but associations did not replicate (Online Supplementary Data Sheet **S2**)  Click here for additional data file

Genes (9): ASNS, CFAP54, DPF3, DROSHA, GRAMD2B, NCS1, PCSK6, SALL2, TENT4A
Column: fgene-09-00678.nxml--Gene
Caption: Bonferroni correction for the number of interactions performed the significance threshold was set to 2.**6**  Logistic regression interaction analysis with covariate adjustmentRTN4RL1RNU6ATAC13PMETTL4LOC105370290SPANXA2-OT1FUT10ALX4SYT1SPATS2LPHACTR3URI1CIITASLC8A3PRKG2LDLRAD4SBK3RNF126

Genes (14): ATP2C1, AVPR1A, CNTN5, GALNT5, HMX1, MGAT4C, NTM, PELI2, RGS7, RNF125, TGFBR3, TMPRSS11E, TNR, TSPAN1
Column: fgene-09-00678.nxml--Gene1

Genes (14): ALX4, CIITA, LDLRAD4, METTL4, PHACTR3, POFUT3, PRKG2, RNF126, RTN4RL1, SBK3, SLC8A3, SPATS2L, SYT1, URI1
Column: fgene-09-00678.nxml--Gene2

Paper: PMC6346682
